Paper: PMC4458001
Gene lists read by software from the paper's tables and supplementary files (Rummagene). Names were converted to human gene symbols, whatever the organism studied; row order is not kept.

Column: 12864_2015_1605_MOESM2_ESM.xlsx-Genesofregions-Genes
Genes (52): ACOT8 ACSL6 ACSS2 ADH1A ADH1B ADH1C ADH4 ADH5 ADH6 AKAP9 ALDH1A2 CENPM CHST9 CPNE1 CSF2 CTSA CYP51A1 EDEM2 EIF4E EPB41L1 FNIP1 GSS HINT1 HLA-C IL3 ITCH KRIT1 LCT MEI1 METAP1 MTERF1 NCOA6 P4HA2 PIGU PLTP RAPGEF6 RBM39 SEPTIN3 SNX21 TEF TRPC4AP UBE2C UGT1A1 UGT1A10 UGT1A3 UGT1A4 UGT1A5 UGT1A6 UGT1A7 UGT1A8 UGT1A9 UQCC1
